Paper: PMC11463147
Source: Rummagene, which extracts columns of genes from supplementary tables. Genes are given as human symbols even where the study used another organism, and not in the table's order.

Column: 12885_2024_12993_MOESM2_ESM.xlsx-Supplementary_Table_S1-Neutrophils-associated_gene_set
Genes (29): ALPL SLC25A37 HPSE CXCR1 FPR1 CPPED1 CEACAM3 CYP4F3 TECPR2 CD93 S100A12 SLC22A4 CSF3R FCAR SIGLEC5 CRISPLD2 BST1 DYSF FPR2 TNFRSF10C KCNJ15 G0S2 CXCR2 CREB5 PDE4B MGAM FCGR3B LILRB2 MME

Column: 12885_2024_12993_MOESM2_ESM.xlsx-Supplementary_Table_S1-Neutrophil_chemotaxis
Genes (104): CCL11 CCL18 PIP5K1C GBF1 MCU CCL22 MPP1 PREX1 CCL25 CD300H CKLF THBS4 PPBP DAPK2 DNM1L TREM1 CCL4 CCL5 VAV3 CCL13 CXCL3 CXCL13 JAML CCL7 CXCL6 C5AR2 SLIT2 ITGA9 PPIA CCL15 FCER1G XCL2 CX3CL1 EDN2 CXCR1 C1QBP EDN1 CXADR VAV1 CCL24 DPP4 S100A9 S100A12 PIK3CG CCL23 XCL1 ITGA1 EDN3 PIK3CD C5AR1 CXCL2 IL1B PLA2G1B CCL19 CCL1 CCL14 CXCL11 SYK PF4V1 CCL8 JAM3 C3AR1 CXCL9 TGFB2 PF4 CCR7 CCL16 CCL17 CD74 CCL21 RAC1 MOSPD2 TIRAP RAC2 NOD2 PDE4B CSF3R TNFAIP6 SRP54 CCL3 S100A8 CXCL1 PIKFYVE CAMK1D BSG PPIB LGALS3 SAA1 RIPOR2 CXCL8 CXCL5 CCL20 CCL26 IL23A CXCR2 LBP NCKAP1L CCL2 MDK CCL3L3 ITGB2 CXCL10 BST1 CCL3L1

Column: 12885_2024_12993_MOESM2_ESM.xlsx-Supplementary_Table_S1-Neutrophil_migration
Genes (129): CXCL3 CCL26 RAC2 XG CXCR1 CKLF GP2 CXCL2 XCL2 EDN3 CAMK1D DAPK2 MPP1 IRAK4 UMOD CCL5 SRP54 ITGA9 CCL4 CCR7 SYK BSG PLA2G1B SLAMF8 MCU PIK3CG TREM1 LGALS3 CXCL5 C3AR1 TGFB2 C1QBP JAM3 CD99L2 PECAM1 CCL19 PRTN3 S100A12 RHOG IL1R1 CD300H CCL7 CX3CL1 CCL3 VAV1 CCL23 BST1 DPP4 PDE4B TIRAP CXCL10 CCL15 CXCL13 CCL2 CCL3L3 CD74 EMP2 RAC1 CCL24 CCL18 CCL8 IL1A PIK3CD ADAM8 JAML ITGB2 ITGA1 CCL25 WDR1 PPBP CCL21 CXCL1 IL23A LBP PPIB CCL14 FUT4 MOSPD2 CCL22 MYD88 TNFAIP6 PF4V1 DNM1L VAV3 CD177 CXCL8 THBS4 CCL13 UMODL1 NOD2 CCL20 FCER1G XCL1 C5AR1 MCOLN2 CSF3R JAGN1 EDN2 CCL16 PREX1 CXCL11 SELENOK S100A8 C5AR2 SLIT2 RIPOR2 OLFM4 PIP5K1C SAA1 EDN1 CCL11 IL1B CXADR NCKAP1L CXCL9 CCL3L1 PPIA CXCR2 CXCL6 PF4 CD99 MDK RHOH S100A9 CCL1 FUT7 GBF1 PIKFYVE CCL17

Column: 12885_2024_12993_MOESM2_ESM.xlsx-Supplementary_Table_S1-Neutrophil_extravasation
Genes (15): XG CD99 PIK3CD PECAM1 PIK3CG OLFM4 RIPOR2 FUT7 JAML CD99L2 MDK PRTN3 ADAM8 CD177 IL1R1

Column: 12885_2024_12993_MOESM2_ESM.xlsx-Supplementary_Table_S2-Genes; 12885_2024_12993_MOESM2_ESM.xlsx-Supplementary_Table_S4-Neutrophils
Genes (29): JAM3 CD177 S100A12 FCER1G CX3CL1 CYP4F3 CD99 VAV3 PLA2G1B IRAK4 LBP SRP54 CCL3L1 SAA1 MDK MPP1 TGFB2 DAPK2 SLC22A4 PPIA CCL14 CD99L2 UMODL1 PIKFYVE MOSPD2 UMOD DPP4 PPBP THBS4

Column: 12885_2024_12993_MOESM2_ESM.xlsx-Supplementary_Table_S4-aDC
Genes (5): LAMP3 CCL1 IDO1 OAS3 EBI3

Column: 12885_2024_12993_MOESM2_ESM.xlsx-Supplementary_Table_S4-B_cells
Genes (27): HLA-DOB MEF2C CD72 CR2 SPIB TNFRSF17 QRSL1 COCH BCL11A BACH2 GLDC ABCB4 CD19 BLNK PNOC SLC15A2 OSBPL10 FCRL2 MS4A1 IGL TCL1A DTNB BLK GNG7 CCR9 SCN3A MICAL3

Column: 12885_2024_12993_MOESM2_ESM.xlsx-Supplementary_Table_S4-CD8_T_cells
Genes (35): ZNF91 CD8A FLT3LG DNAJB1 APBA2 PPP1R2 RBM3 ABT1 GADD45A ZFP36L2 HAUS3 CAMLG TSC22D3 SLC16A7 VAMP2 LEPROTL1 ZNF609 TLE5 THUMPD1 ARHGAP8 CDKN2AIP PF4 PRR5 TBCC ZEB1 TMC6 LIME1 PRF1 SRSF7 GZMM TMEM259 KAT6A SF1 KLF9 ZNF22

Column: 12885_2024_12993_MOESM2_ESM.xlsx-Supplementary_Table_S4-Cytotoxic_cells
Genes (15): APOL3 RUNX3 ZBTB16 APBA2 SIGIRR KLRB1 CTSW GNLY DUSP2 KLRF1 KLRD1 NKG7 GZMH RORA GZMA

Column: 12885_2024_12993_MOESM2_ESM.xlsx-Supplementary_Table_S4-DC
Genes (7): NPR1 HSD11B1 CD209 PPFIBP2 CCL22 CCL17 CCL13

Column: 12885_2024_12993_MOESM2_ESM.xlsx-Supplementary_Table_S4-Eosinophils
Genes (29): RNASE2 IL5RA ACACB KBTBD11 HRH4 RRP12 ABHD2 SMPD3 THBS1 CLC TRMO CYSLTR2 MYO15B RCOR3 CCR3 TGIF1 SIAH1 KCNH2 ADGRE1 SYNJ1 CD101 CAT PTGDR2 THBS4 TKTL1 H1-2 GALC TIPARP HES1

Column: 12885_2024_12993_MOESM2_ESM.xlsx-Supplementary_Table_S4-iDC
Genes (28): LMAN2L CSF1R F13A1 MMP12 HS3ST2 GUCA1A CLEC10A PPARG CD1B CD1C DCSTAMP FZD2 ABCG2 TACSTD2 NUDT9 BLVRB VASH1 PREP CTNS FABP4 RAP1GAP GSTT1 SLC7A8 CD1A CD1E SYT17 CH25H MS4A6A

Column: 12885_2024_12993_MOESM2_ESM.xlsx-Supplementary_Table_S4-Macrophages
Genes (32): CHI3L1 CCL7 PTGDS CLEC5A GPC4 MS4A4A ANOS1 BCAT1 APOE MSR1 RAI14 GM2A FDX1 DNASE2B COL8A2 SCG5 MARCO CYBB SCARB2 CXCL5 CD84 ATG7 EMP1 PCOLCE2 FN1 ME1 COLEC12 SGMS1 CTSK CD163 SULT1C2 CHIT1

Column: 12885_2024_12993_MOESM2_ESM.xlsx-Supplementary_Table_S4-Mast_cells
Genes (28): PRG2 HDC MAOB VWA5A KIT ADCYAP1 ABCC4 CALB2 TAL1 SCG2 TPSB2 GATA2 CPA3 PTGS1 MLPH TPSAB1 PPM1H CEACAM8 SIGLEC6 MS4A2 NR0B1 CTSG SLC24A3 ELANE HPGD CMA1 MPO SLC18A2

Column: 12885_2024_12993_MOESM2_ESM.xlsx-Supplementary_Table_S4-NK_CD56bright_cells
Genes (9): FOXJ1 MUC3B TRAPPC9 XCL1 MPPED1 DUSP4 MADD PLA2G6 RRAD

Column: 12885_2024_12993_MOESM2_ESM.xlsx-Supplementary_Table_S4-NK_CD56dim_cells
Genes (12): KIR2DL3 PMEPA1 GZMB GTF3C1 KIR3DL3 KIR3DL1 KIR3DS1 KIR2DS1 S1PR5 KIR2DS2 IL21R KIR2DS5

Column: 12885_2024_12993_MOESM2_ESM.xlsx-Supplementary_Table_S4-NK_cells
Genes (24): IGFBP5 ALDH1B1 MAPRE3 XCL1 SLC30A5 ZNF528 TCTN2 PDLIM4 ZNF205 ADARB1 TBXA2R TINAGL1 FUT5 PRX MCM3AP FZR1 LDB3 NCR1 PSMD4 MRC2 FGF18 BCL2 ZNF747 CDC5L

Column: 12885_2024_12993_MOESM2_ESM.xlsx-Supplementary_Table_S4-T_cells
Genes (16): CD28 TRA CD3D LCK CD6 ITM2A SKAP1 CD96 PRKCQ TRAT1 CD2 CD3E CD3G NCALD SH2D1A BCL11B

Column: 12885_2024_12993_MOESM2_ESM.xlsx-Supplementary_Table_S4-T_helper_cells
Genes (22): ASF1A DDX50 ATF2 PHF10 SLC25A12 BORA UBE2L3 PPP2R5C FRYL BATF ANP32B SEC24C SRSF10 LRBA NAP1L4 RPA1 CD28 GOLGA8A FAM111A ICOS ITM2A NUP107

Column: 12885_2024_12993_MOESM2_ESM.xlsx-Supplementary_Table_S4-Tcm
Genes (28): FYB1 DOCK9 HNRNPH1 TRAF3IP3 REPS1 KMT2A ATM USP9Y CDC14A CEP68 PCM1 NFATC3 CASP8 PHC3 STX16 SLC7A6 CREBZF TXK POLR2J2 NEFL KLF12 MAP3K1 TIMM8A RPP38 AQP3 CYLD PCNX1 IFT38

Column: 12885_2024_12993_MOESM2_ESM.xlsx-Supplementary_Table_S4-Tem
Genes (13): CCR2 EZR EWSR1 TBCD MEFV GDPD5 FLI1 TBC1D5 DDX17 NFATC4 TRA LTK AKT3

Column: 12885_2024_12993_MOESM2_ESM.xlsx-Supplementary_Table_S4-TFH
Genes (32): SMAD1 TSHR MAGEH1 SLC7A10 MAF PVALB CHGB PTPN13 HEY1 ZNF764 CXCL13 POMT1 TOX CHI3L2 PASK LDLRAD4 SH3TC1 B3GAT1 MYO7A THADA MYO6 STK39 MRTFB ELAPOR1 CDK5R1 PDCD1 ICA1 CXCR5 H4C12 ST8SIA1 KCNK5 SIRPG

Column: 12885_2024_12993_MOESM2_ESM.xlsx-Supplementary_Table_S4-Th1_cells
Genes (25): ZBTB32 IL12RB2 LRRN3 CCL4 DUSP5 LTA EGFL6 CD38 LRP8 CTLA4 DGKI CSF2 ATP9A APOD DPP4 HBEGF IL22 BTG3 DOK5 SYNGR3 APBB2 CD70 BST2 SGCB IFNG

Column: 12885_2024_12993_MOESM2_ESM.xlsx-Supplementary_Table_S4-Th2_cells
Genes (26): DHFR EVI5 MB GATA3 GSTA4 CXCR6 SMAD2 CDC25C ANK1 ADCY1 SNRPD1 BIRC5 CENPF NEIL3 PMCH WDHD1 PHEX SLC39A14 MICAL2 PTGIS CDC7 LAIR2 AHI1 LIMA1 HELLS IL26

Column: 12885_2024_12993_MOESM2_ESM.xlsx-Supplementary_Table_S4-G0G1
Genes (5): CDK6 CCND1 CDK4 CDK2 CCNE1

Column: 12885_2024_12993_MOESM2_ESM.xlsx-Supplementary_Table_S4-G1S
Genes (43): UBR7 RAD51AP1 WDR76 SLBP E2F8 MSH2 POLD3 MCM5 DTL RAD51 UNG EXO1 CENPU RPA2 GMNN CCNE2 DSCC1 RRM2 BLM TIPIN TYMS RRM1 FEN1 CHAF1B HELLS CASP8AP2 CDC6 UHRF1 MCM6 BRIP1 MCM2 POLA1 USP1 NASP CLSPN CDC45 RFC2 PRIM1 GINS2 PCNA CDCA7 ATAD2 MCM4

Column: 12885_2024_12993_MOESM2_ESM.xlsx-Supplementary_Table_S4-G2M
Genes (54): CKS1B GAS2L3 PSRC1 AURKA SMC4 HMGB2 JPT1 CENPA UBE2C DLGAP5 CDK1 RANGAP1 LBR CDC20 PIMREG HMMR CDCA8 NUSAP1 TMPO KIF11 HJURP ECT2 NCAPD2 TTK KIF20B BUB1 CENPE CTCF KIF23 TACC3 CENPF CKAP5 TUBB4B MKI67 NEK2 ANP32E GTSE1 G2E3 TOP2A KIF2C CDCA3 BIRC5 CKAP2 CKS2 CCNB2 CDC25C ANLN TPX2 AURKB CKAP2L CBX5 NDC80 CDCA2 NUF2

Column: 12885_2024_12993_MOESM2_ESM.xlsx-Supplementary_Table_S4-Cytoskeleton
Genes (366): GYPC BRCA2 WAS MAP3K11 MYL9 SPTB TTK KNTC1 KATNB1 CNTRL BIRC5 CALD1 MARCKS BASP1 MID1 KIF5C KLHL20 CDC42EP3 TGM1 ESPN TOP2A CABP1 CENPF CNFN LASP1 CLIP1 DCTN1 ARPC5 MYO3A TUBGCP4 AIF1L FBXO5 TBCC MYO6 WASF2 CTTNBP2NL VILL LIMA1 INA FLNB SASS6 FSCN1 KLHL2 ACTC1 TNNI3 MAP1B HSPB1 MAPT EPB41L4B IQGAP1 ACTN3 KIF20B STK38L TUBGCP6 ACTG1 FLNA CCNB2 GABARAPL2 AMOT ARPC1A KIF25 TNNC1 SYNPO KIF15 VIM KIF5A TUBE1 STOM PALLD SEPTIN11 TSC1 BIN1 CEP57 ARL8A MYH10 MYL4 KRT31 PKD2 DNAI1 SPTBN1 TPM3 HIP1 SHROOM2 EPB42 THAP6 KLHL27 DAG1 CLIC5 ATG4A MAPRE1 HDAC6 MEFV LDB3 CDH1 LRRFIP1 SIRT2 TUBB CACNA1C APC MYL3 DMTN HINT1 DAPK1 DMD SPRR3 LATS1 KRT1 ALS2 ARHGDIB PCM1 ATG4C KRT19 NUMA1 SPTA1 RABGAP1 CCP110 ECPAS KIFAP3 CDK1 KRT2 DNAI2 DRD2 KRT3 AVIL SAC3D1 NEDD9 ARL8B ACTA1 SHROOM1 NEFL WASL SPRR1A MYH7 PTK2 TUBG1 ARHGEF2 ACTR1B MYO1C PKHD1 MYO9B ESPL1 SHROOM4 MAP4 CEP41 NHERF1 KLC1 PPP4R2 TUBGCP3 LMNB1 CHMP1A TCHP KLC2 NEFM PNN ANXA1 MAP2 BUB1 CCNA1 TPX2 ARPC3 SORBS2 GAS2 CEP250 DCTN4 ARPC2 ATG4D DRC4 CSTA MYL11 NF2 MAP7 LSP1 RPGRIP1L NEK2 IVL LRPPRC CEP63 EML1 PLK1 EPB41L2 BBS4 FSCN3 CORO1A UTRN EZR KRT5 ACTR2 CNN2 EVPL ACTL7B SCEL MSN FARP1 GSN WBP2NL ABRA SRCIN1 MARK4 USH1G ACTR3 DNAH9 KIF11 SPTBN4 CDC42BPB MPZL2 MYOM1 PAFAH1B1 FSCN2 KLHL4 GYS2 AMPH STAU1 MARK1 CD2AP MYL6B KRT15 CDC27 CETN3 PDLIM5 CORO1C EPB41 MYL6 SORBS1 SHROOM3 CTAG2 EDA ABLIM2 MYH9 CLASP1 KRT18 PKP1 MTSS1 NARF AKAP4 CNTROB TPM1 MYL5 DDX20 HAUS2 DLG4 APPBP2 FYB1 CTNNB1 CKAP5 ABCA2 WASF1 TRPC4 CASP8 DYNLL1 CEP290 UXT MYL2 KPTN ATG4B KIF3C CLASP2 MYO1A NUDT21 NDE1 ABLIM1 DNALI1 AURKA KIF1B PTPN21 AKAP9 TPM4 SMC3 PARVG NEB LLGL1 TWF1 ALMS1 LYST TNNT2 LCK TBCE ARPC1B CAPG KIFC3 CAPZA2 MAP1A INCENP KALRN SMTN BFSP2 STOML2 NIN CETN1 KIF5B DSP RAE1 WIPF1 DLGAP5 TUBGCP2 TUBB4B DYNLL2 KATNA1 DCTN2 ZW10 TPT1 CDC20 CAPZA1 KRT6A DYNC1LI2 EML2 TEX35 CDK5RAP2 CLIP2 CASK GFAP KIF4A MYH6 MAP1S TPM2 MYO18B IQGAP2 CEP131 CLIC4 SPTAN1 CROCC ANLN RNF19A TUBGCP5 BMF RANBP9 KIF2C ACTN2 DCTN3 CAPZB ARPC4 LORICRIN POLB PXN ACTR1A PRC1 SPTBN2 CTTN ENKD1 SLC4A1 KRT17 HAP1 AURKC MCF2 SPRR1B DYNC1I1 CCT3 DCX PPL ACTL7A TBCD UPP2 PCGF5 TUBD1 KIF3B SEPTIN9 MYOT ACTB CDSN VASP KIF23 SEPTIN7 CDC16 LATS2 SLC30A9 NPM1 ARHGDIA

Column: 12885_2024_12993_MOESM2_ESM.xlsx-Supplementary_Table_S4-Inflammation
Genes (23): IL1B F2RL1 LEP CXCL8 CCL2 CCL20 IFNG HMGB1 MMP9 IL6 MPO TNF ADIPOQ IL17A IL10 CRP TLR4 TGFB1 ICAM1 MIF HMOX1 TLR2 PTGS2

Column: 12885_2024_12993_MOESM2_ESM.xlsx-Supplementary_Table_S4-Proliferation
Genes (8): MAPK3 MAPK14 MAPK1 RPS6KB1 MKI67 MAPK8 PCNA AKT1

Column: 12885_2024_12993_MOESM2_ESM.xlsx-Supplementary_Table_S4-EMT
Genes (53): SNAI2 SNAI1 RBPJ TRIM28 SOX9 FGFR2 BMP7 MSX1 ERBB2 LOXL3 FLNA PPP3R1 WNT11 CTNNB1 TRIP10 WNT5A FGFR1 LEF1 FOXF2 STAT3 SLC39A6 HIF1A DDX17 TGFB1 CUL7 PTPN21 HGF NOTCH1 ROCK2 HNRNPAB HMGA2 LOXL2 WNT4 NOG TGFBR3 GSK3A TGFB2 DLG5 GSK3B NFATC1 BMP2 ROCK1 NOTCH4 DDX5 SACK1D TGFBR1 AMELX RFLNB TGFBR3L EPB41L5 AKNA S100A4 ENG

Column: 12885_2024_12993_MOESM2_ESM.xlsx-Supplementary_Table_S4-NETs
Genes (38): PADI4 CYBB ELANE AKT2 RIPK1 IL6 ATG7 IL1B TLR2 TLR4 TNF DNASE1 MPO PIK3CA AKT1 MAPK3 CSF3 HMGB1 TLR8 CXCL8 RIPK3 CTSG ITGAM SIGLEC14 KCNN3 ENTPD4 IRAK4 ITGB2 MTOR MMP9 CLEC6A F3 PTAFR TLR7 SELPLG SELP IL17A MAPK1
